Paper: PMC9615331
Source: Rummagene, which extracts columns of genes from supplementary tables. Genes are given as human symbols even where the study used another organism, and not in the table's order.

Column: 40164_2022_332_MOESM1_ESM.docx-2-Signal
Caption: 208,543 bone marrow cells from 40 AML patients and 3 healthy donors obtained from GSE**1**  Additional file 1: Table S1. The clinical characteristics of GSE130756. Table S2. The polarization and anti-inflammatory/pro-inflammatory gene sets of monocytes/neutrophils. Table S3. The relation between signaling pattern and metabolism in the TME. Fig. S1. Verification of the landscape of cell definition. Fig. S2. Heatmaps of gene expression level associated with key metabolic enzymes. Fig. S3. Polarization of myeloid immune cells in microenvironment. Fig. S4. GSEA analysis of insulin pathway and HIF pathway in AML progenitor cells and tumor-infiltrating immune cells. Fig. S5. The metabolic and oxygen preference of different monocyte subtypes in the TME. Fig. S6. The metabolic and oxygen preference of different neutrophil subtypes in the TME. Fig. S7. Cell‒cell communications in the TME. Fig. S8. Heatmaps of cytokines communication network in TME. Fig. S9 Exploration of metabolic expression differential gene in AML progenitor cells
Genes (9): VEGFA, IL2, IL4, OSM, TNFSF13B, TNFSF10, IGF1, IL1B, PRL
